Paper: PMC11618282
Source: Rummagene, which extracts columns of genes from supplementary tables. Genes are given as human symbols even where the study used another organism, and not in the table's order.

Column: 12672_2024_Article_1630.nxml-Table_2-Gene
Genes (5): HSP90AA1, IL6, HMGB1, BAX, CASP8

Column: 12672_2024_1630_MOESM1_ESM.xlsx-Sheet1-Table_S1_ICD-related_genes
Genes (135): TGFB1, NT5E, IL6R, BCAP31, TLR4, PANX1, IL17C, CALR, EIF2AK3, FOXP3, HSPA4, IFNGR1, IL1R1, FPR2, TIGIT, PDIA3, HLA-DQB1, ENTPD1, CXCR3, CD8A, EIF2AK2, ATF6, SNAP25, NOD1, CASP1, APOBEC3F, CIITA, TLR9, HLA-DQA1, IFNL1, TAP2, IFIH1, TLR7, IFNA1, LTB4R, HLA-DPA1, CGAS, PDCD1, NLRP3, MYD88, ROCK1, IL17B, BAK1, IFNL3, TREM1, IL17F, VAMP1, HSP90AA1, DYNC1H1, P2RX2, CD47, IFNG, IL10RB, HLA-B, IL6ST, LAMP1, HLA-DPB1, P2RY2, HLA-DQB2, TLR2, ANXA1, IFNE, PIK3CA, HLA-DRA, LRP1, CD8B, AIM2, IL10RA, IL17RB, ATG5, IFNB1, CD4, IFNW1, EIF2AK1, HLA-A, FPR1, P2RX7, NOD2, TAP1, CLEC7A, IL6, IL17RD, CXCL10, CXCL1, IL17D, HMGN1, ERAP1, HSPA1A, IL17RC, HAVCR2, IL33, LY96, IRF3, LAG3, CLEC4E, TLR3, PPIA, CASR, HNRNPA2B1, HLA-C, IL17A, IFNK, ABCA1, IL1B, AGER, RIGI, TFAM, CXCL8, BCL2, IFNGR2, CALR3, IL17RA, IL10, HLA-DRB1, HMGB1, EIF2AK4, PRF1, CASP8, IL17REL, IFNLR1, BAX, EIF2A, HSPA5, EIF2S1, CCL2, TNF, IL17RE, HLA-DQA2, BTLA, B2M, IL1A, CTLA4, HLA-DRB5, ZBP1, IFNL2
